Source: Rummagene, which extracts columns of genes from supplementary tables. Genes are given as human symbols even where the study used another organism, and not in the table's order.

Genes (5): COBLL1, CSMD1, GALNT12, KCNN2, PDE1A
Column: br-14-03-01407.nxml--Gene_symbol
Caption: focus was placed on SNPs with smaller P-values <1x10-6. The selected SNPs, shown in **Table III**  Single nucleotide polymorphisms associated with rapid joint destruction in the first cohort of 228 patientsGALNT12KCNN2LOC105378657SCHLAP1LOC105374287COBLL1CSMD1TRIB2/FAM84APDE1A

Paper: PMC7873586
